Source: Rummagene, which extracts columns of genes from supplementary tables. Genes are given as human symbols even where the study used another organism, and not in the table's order.

Genes (7): ATP5PF F10 F2 F3 F5 F7 F9
Column: main.nxml--Formulation_code
Caption: to different mathematical models, such as zero-order, First-order, and Higuchi's and Korsmeyer's equations. In **Table 6**  Data from regression fitting between dissolution profiles (obtained from different matrix tablets prepared by different methods and several kinetic models)ZeroR02F1F2F3F4F5F6F7F9F10

Paper: PMC7032224
